Paper: PMC12747191 (part 1 of 2)
Gene lists read by software from the paper's tables and supplementary files (Rummagene). Names were converted to human gene symbols, whatever the organism studied; row order is not kept.

Column: mmc3.xlsx-Table_S2_DAPPs_in_LT_vs_SMM-Gene
Genes (572): AAMDC, ABCB6, ABCC4, ABI1, ABLIM1, ABLIM3, ABRA, ACE, ACO2, ACSL1, ACSS2, ACTN2, ACTN3, ADD1, ADGRF5, AFDN, AFF4, AFTPH, AIFM1, AK4, AKAP1, AKAP13, AKAP6, ALDOA, ALPK3, AMPD1, AMPD2, AMPD3, ANK2, ANKRD2, AP3D1, APOO, AQP1, AQP4, ARFGAP2, ARHGAP17, ARHGAP31, ARHGAP35, ARHGAP45, ARHGDIA, ARHGEF1, ARHGEF12, ARHGEF6, ARID1A, ASAP1, ASB18, ATAD1, ATG9A, ATP1A1, ATP2A1, ATP2A2, ATP2A3, ATP5F1A, ATP5F1C, ATP5MJ, ATP5PB, ATP5PF, ATP5PO, ATR, ATXN2L, BAG1, BAG3, BIN1, BOD1L1, C10orf71, C4orf54, CA2, CA3, CACNA1S, CALCOCO1, CAMKK2, CAMLG, CAP2, CARHSP1, CASKIN2, CAV2, CAVIN2, CAVIN3, CAVIN4, CC2D1B, CCDC9, CCDC9B, CCNK, CCT2, CD2AP, CD55, CEP170, CEP68, CEP76, CFL2, CGNL1, CHCHD3, CHCHD6, CHMP7, CKMT2, CLASP1, CLASRP, CLDN5, CLEC14A, CLIC2, CLIP1, CLK3, CMYA5, COBLL1, COL18A1, COQ8A, COQ9, CORO7, COX4I1, COX5B, CP, CRYAB, CRYBG3, CSRP1, CSRP3, CTDSPL2, CTNNB1, CTNND1, CYC1, CYCS, DBNL, DCAF6, DCLK1, DDX28, DDX3X, DENND1A, DENND4C, DES, DHRS11, DHRS7C, DLAT, DLD, DLGAP4, DLST, DMXL1, DNAJB2, DNAJC8, DNM1, DPYSL2, DPYSL3, DST, DTNA, EDC3, EDC4, EEF1D, EHBP1L1, EIF3A, EIF3B, EIF4B, EIF4G1, EIF4G3, ELF1, EMD, ENO1, ENO3, EPB41, EPN2, EPS15, EPS8, ESAM, ESYT2, EXOC7, F11R, FABP3, FAM114A1, FAM13A, FAM162A, FAM53C, FASN, FCER1G, FH, FHL1, FHL3, FILIP1, FLNA, FLNB, FLNC, FNDC1, FOXO3, FRY, FUCA2, FUNDC2, FXR1, G3BP1, GAPVD1, GIT2, GLCCI1, GLRX, GMPR, GOT1, GOT2, GPAT3, GPATCH8, GPD1, GPHN, GPI, GYPC, GYS1, H1-2, H1-3, HADHA, HDAC1, HDLBP, HECTD1, HERC1, HIC1, HMOX2, HNRNPA1, HNRNPK, HNRNPLL, HNRNPM, HRC, HSPA12B, HSPA1B, HSPB8, IDH2, IGFN1, IMMT, IQSEC1, IRF2BPL, IRF3, IRS2, IST1, ITPKC, ITSN1, IWS1, JCAD, JPH1, JPH2, JUN, KANK3, KCTD12, KCTD3, KGD4, KIAA1217, KIF13A, KIF1C, LACTB, LAD1, LARP1, LDB3, LDHA, LEMD2, LGALSL, LIMA1, LIMCH1, LIPE, LMNA, LMNB2, LMO7, LNPEP, LNPK, LRRC47, LRRFIP1, LRRFIP2, LSM14A, LSP1, MACF1, MAOB, MAP1A, MAP1B, MAP1S, MAP2K2, MAP3K4, MAP3K7, MAP4, MAP7D1, MAPKAPK2, MAPT, MAST2, MAST4, MAVS, MB, MCRIP2, MDC1, MDH1, MDH2, MED1, MED24, MEF2C, MFF, MICAL3, MIEF1, MLF1, MLIP, MLX, MLXIP, MN1, MPI, MPP1, MPRIP, MTMR3, MTOR, MTRES1, MTSS2, MTX3, MVB12B, MYADM, MYBPC1, MYBPC2, MYCT1, MYH1, MYH11, MYH6, MYH7, MYH8, MYL3, MYL6B, MYLK, MYO18A, MYO18B, MYOM1, MYOM2, MYOM3, MYOT, MYOZ1, MYOZ2, MYPN, NAA15, NACA, NADK2, NCBP1, NCKIPSD, NCOR1, NCOR2, NDRG2, NDUFA13, NDUFB10, NDUFB5, NDUFB7, NDUFS5, NDUFV3, NEB, NELFE, NEURL1, NF1, NFIX, NHSL2, NIBAN1, NMT1, NOL7, NOLC1, NOS3, NPEPPS, NRAP, NUCKS1, NUMB, NUP153, OBSCN, OGT, OSBP, OSBPL9, PACSIN2, PACSIN3, PAGR1, PAK1, PALLD, PALM2AKAP2, PANK2, PANK4, PCYOX1, PCYT1A, PDE4C, PDE8A, PDHA1, PDHX, PDLIM1, PDLIM3, PDLIM5, PFKFB1, PFKFB2, PGM5, PHACTR2, PHB1, PHKA2, PHKB, PHKG1, PHLDB1, PIP4P1, PIP5K1A, PLA2G4A, PLCD4, PLCL2, PLEC, PLEKHA5, PLIN4, PLIN5, PLN, PLPP7, PLSCR4, PLXDC2, PNPLA7, PNPO, POM121C, PPFIBP1, PPHLN1, PPL, PPM1J, PPP1R12B, PPP1R2, PPP1R3A, PPP1R3C, PPP1R3D, PPP1R3G, PPP2R5A, PPP6R2, PRDX3, PRKAG2, PRKAR1A, PRKAR2A, PRKCQ, PROB1, PRP4K, PRRC2B, PSMA2, PSMA5, PSMA7, PSMB7, PTAR1, PTPN12, PTPN23, PUM1, PURA, PWWP3A, PXN, PYGM, QKI, RAB12, RAB4B, RANBP10, RANBP2, RANBP3, RAPH1, RBBP6, RBM14, RBM26, RBSN, RCSD1, REEP1, REEP3, RGCC, RGL2, RIOK1, RMDN3, RPAP3, RPIA, RPRD2, RPTOR, RTN2, SCRIB, SDHA, SEC31A, SELENBP1, SEPTIN9, SETD3, SF1, SF3B2, SH3KBP1, SHANK3, SIRT2, SLC16A1, SLC16A3, SLC25A11, SLC25A12, SLC25A20, SLC25A4, SLC26A6, SLC2A4, SLC9A1, SLIRP, SLTM, SMN1, SMPX, SMTNL2, SMYD1, SNTB2, SNX16, SNX17, SORBS1, SPAG9, SPTB, SPTBN1, SQSTM1, SRGAP2, SRP19, SRP72, SRRM1, SRRM2, STAU2, STBD1, STIM1, STMN1, STON2, STX7, STYXL2, SUGP2, SUN2, SVIL, SYNC, SYNPO, SYNPO2, SYNPO2L, TAB2, TACC2, TAGLN2, TALDO1, TBC1D15, TBC1D4, TBC1D5, TCEAL1, TECRL, TGFB1I1, TIMM13, TJP1, TJP2, TLN1, TMEM134, TMEM38A, TMSB4X, TMX1, TNNC2, TNNI1, TNNT1, TNS1, TNS2, TNXB, TOMM22, TOP2B, TOR1AIP1, TP53I11, TPD52L2, TPP2, TPPP, TPPP3, TRAK1, TRIM47, TRIM54, TRIM72, TSC1, TSC2, TUBA1B, UBE4B, UCP3, UGP2, UQCRC1, UQCRC2, URI1, USP47, USP8, UTRN, VAMP2, VASP, VCAN, VCP, VDAC2, VDAC3, VIM, VIPAS39, WASHC1, WRNIP1, WWP1, XIRP2, YAP1, YARS1, YBX3, ZBTB38, ZC3H14, ZDHHC5, ZFYVE16, ZHX3, ZNF106, ZNF768

Column: mmc3.xlsx-Table_S3_DAPPs_in_LT_vs_PS-Gene
Genes (886): ABCB6, ABCC5, ABI1, ABLIM1, ABLIM2, ABLIM3, ABRA, ACBD5, ACIN1, ACO2, ACSL1, ACSS2, ACTN1, ACTN2, ACTN3, ADD1, AFDN, AGAP1, AHNAK, AIFM1, AK2, AK3, AK4, AKAP1, AKAP12, AKR1B1, AKT1S1, ALAD, ALDH9A1, ALPK2, ALPK3, ALYREF, AMIGO1, AMPD1, AMPD2, ANK1, ANK2, ANK3, ANKRD2, ANXA11, AP3D1, APBB2, APEH, APMAP, APOBEC2, APOO, APOOL, AQP4, ARFGAP2, ARHGAP10, ARHGAP12, ARHGAP31, ARHGAP45, ARHGDIA, ARHGEF1, ARHGEF2, ARHGEF6, ARHGEF7, ARID1A, ARK2N, ARL6IP6, ARMC10, ARPP21, ARRB1, ASAP1, ATF2, ATF7IP, ATG9A, ATP1A2, ATP2A2, ATP2A3, ATP2B2, ATP5F1A, ATP5F1B, ATP5F1C, ATP5ME, ATP5PB, ATP5PF, ATP5PO, ATPAF1, ATR, ATXN1, ATXN10, BAG3, BAG6, BCAP31, BCKDHA, BCL2L13, BCLAF1, BIN1, BLMH, BLTP1, BNIP3, BOD1L1, BORCS6, BUD13, C10orf71, C2CD2L, C4A, C4orf54, CA2, CA3, CACNA1S, CACNB1, CALD1, CAMK2B, CAMK2D, CAND2, CANX, CAP2, CAPN1, CAPN3, CAPZA2, CARHSP1, CASKIN2, CAST, CAV2, CAVIN1, CAVIN2, CAVIN3, CAVIN4, CCAR2, CCDC124, CCDC6, CCDC85A, CCDC9B, CCNK, CCNY, CCPG1, CD55, CDC37L1, CDC42BPB, CDK16, CDK17, CDK9, CEBPD, CELF1, CENPV, CEP350, CFH, CFL1, CFL2, CHCHD3, CHCHD6, CHID1, CHMP1A, CHMP7, CKM, CKMT2, CLASP1, CLDN5, CLDN6, CLEC14A, CLIC2, CLINT1, CLIP1, CLIP2, CLTC, CLU, CLUH, CMTR1, CMYA5, CNP, COBLL1, COL18A1, COL6A1, COL6A2, COL6A3, COMT, COPS5, COQ8A, COQ9, COX4I1, COX5B, COX7C, CP, CPOX, CPT1B, CRELD1, CRKL, CRYAB, CRYBG3, CS, CSRP1, CTDP1, CTDSPL2, CTNNA3, CTNNB1, CTNNBL1, CTNND1, CYB5R1, CYBC1, CYC1, CYCS, DAAM2, DAB2IP, DAG1, DARS1, DCAF10, DCAF6, DCLK1, DCP1A, DDX20, DDX28, DENND1A, DENND4C, DES, DGKZ, DHX30, DLAT, DLG1, DLST, DMD, DMTN, DNPEP, DNTTIP1, DOCK7, DOCK9, DPYSL2, DPYSL3, DTNA, DVL1, DYNC1LI1, DYRK1A, DYRK2, DYSF, E4F1, ECI1, EDC4, EEF1D, EEPD1, EFR3A, EHBP1, EHBP1L1, EHD2, EI24, EIF3C, EIF4B, EIF4EBP1, EIF4G1, EIF4G3, EIF5A, EIF6, ELF1, EMD, EMILIN1, EML1, ENO1, ENO3, EPB41, EPB41L2, EPN1, EPN2, EPS8, ERC1, ESAM, ESYT2, ETFA, EXOC1, EXOC7, EYA4, FABP3, FAM114A2, FAM162A, FARP1, FARSA, FAS, FASN, FCER1G, FERMT2, FGA, FGB, FGD1, FGF13, FH, FHIT, FHL1, FHL3, FHOD1, FHOD3, FILIP1, FKBP15, FLNA, FLNB, FLNC, FN1, FNBP1L, FOXK1, FOXO3, FRY, FTL, FXR1, GAB1, GANAB, GAPVD1, GATD3, GFPT1, GGA1, GIT1, GLCCI1, GLRX, GMPR, GMPS, GON7, GORASP2, GOT1, GOT2, GPAT3, GPATCH8, GPD1, GPHN, GPS1, GRAMD1B, GRSF1, GSN, GTF2F1, GTF2I, GYG1, H1-2, H1-3, HACD1, HADHA, HAGH, HBB, HCFC1, HDAC1, HDAC6, HEXIM2, HIPK3, HIVEP2, HMGA1, HMGN1, HMGN3, HNRNPD, HNRNPK, HNRNPL, HNRNPLL, HNRNPM, HNRNPU, HP1BP3, HRC, HSD17B12, HSP90AA1, HSPA5, HSPA9, HSPB1, HSPB6, HSPB8, HTT, HUWE1, IDH1, IDH2, IGFN1, IMMT, IMPA1, ING5, INPP4B, INPPL1, IPO7, IQSEC1, IRS1, IRS2, ITGA6, ITGA7, ITIH2, ITPKB, ITPR1, ITPR3, ITSN1, ITSN2, IVNS1ABP, JCAD, JPH1, JPT2, KANK1, KANK2, KCNJ8, KCTD12, KDM3B, KGD4, KIAA0408, KIAA1217, KIF13A, KIF1C, KLC2, KLF3, KNG1, KSR1, KYAT3, LAD1, LAMC1, LANCL1, LARP1, LARP4, LDAF1, LDHB, LGALSL, LIMA1, LIMCH1, LMCD1, LMNA, LMO7, LMOD1, LMOD2, LMOD3, LNPK, LPP, LRRFIP1, LSM14A, LSP1, LTBP2, MACF1, MAP1A, MAP2, MAP2K2, MAP3K7, MAP4, MAP7D1, MAPK10, MAPK14, MAPK3, MAPKAPK2, MAPRE2, MAPT, MARCHF7, MAST2, MAST4, MAX, MB, MBLAC1, MCL1, MDC1, MDH1, MDH2, MED26, MEPCE, MFAP5, MFF, MIA2, MIA3, MICAL3, MICOS13, MIGA2, MKRN2, MLF1, MLIP, MLX, MLXIP, MME, MN1, MOCS2, MON1A, MPDZ, MPHOSPH8, MPP1, MSH4, MTOR, MTRES1, MTSS1, MTSS2, MVB12B, MYADM, MYBBP1A, MYBPC1, MYBPC2, MYBPH, MYCBP2, MYCT1, MYH1, MYH11, MYH2, MYH3, MYH4, MYH7, MYH9, MYL11, MYL2, MYL3, MYL5, MYLK, MYLK2, MYO18A, MYO18B, MYOM1, MYOM2, MYOM3, MYOT, MYOZ1, MYOZ2, MYOZ3, MYPN, NACA, NADK2, NAF1, NASP, NCBP1, NCOR1, NCOR2, NDRG1, NDRG2, NDUFA13, NDUFA8, NDUFB10, NDUFB5, NDUFB7, NDUFS5, NDUFV3, NEB, NEBL, NEK9, NF1, NFIX, NHERF1, NHERF2, NHSL2, NNT, NOLC1, NOPCHAP1, NOS3, NR3C1, NR4A1, NRAP, NUCKS1, NUDCD1, NUMA1, NUP153, NUP98, OARD1, OBSCN, OGT, OPTN, ORAI1, OSBP, OSBPL11, OTUD4, OXR1, P2RY8, PA2G4, PABIR1, PABPC4, PACSIN2, PAGR1, PAK1, PALLD, PALM, PALM2AKAP2, PALMD, PANK2, PANK4, PAPLN, PBX2, PBXIP1, PCM1, PDAP1, PDCD6IP, PDE4A, PDE4B, PDE4C, PDE4D, PDE8A, PDHA1, PDHX, PDIA3, PDIA4, PDIA6, PDLIM1, PDLIM5, PDLIM7, PDZD8, PEAK1, PEAR1, PECAM1, PFKFB1, PFKFB2, PFKFB3, PFKM, PGM5, PGRMC1, PHACTR2, PHB1, PHB2, PHKA1, PHKA2, PHKB, PHRF1, PLAA, PLEC, PLEKHA5, PLEKHO2, PLGRKT, PLIN4, PLIN5, PLLP, PLN, PLS3, PML, PNISR, PNKD, PNPLA6, PNPLA7, PNPO, PPFIBP2, PPHLN1, PPM1B, PPP1CC, PPP1R12A, PPP1R12B, PPP1R14C, PPP1R1A, PPP1R3A, PPP1R3G, PPP1R9A, PPP2CB, PPP2R5A, PPP2R5C, PPP2R5E, PPP3CA, PPP3CB, PRDX2, PRDX3, PRKACA, PRKAG2, PRKAR2B, PRKCA, PRKCB, PRKCH, PROB1, PRP4K, PRPF40A, PRR33, PRRC2A, PSIP1, PSMA2, PSMB1, PSMC1, PSMD12, PTAR1, PTGES3L, PTK2, PTK2B, PTMA, PTPN12, PTPN23, PTRH2, PTS, PUM2, PWWP3A, PWWP3B, PXN, PZP, R3HDM2, RAB7A, RABGAP1L, RAF1, RANBP1, RANBP2, RAPGEF1, RAPH1, RASAL2, RASIP1, RBBP6, RBM10, RBM14, RBM17, RBM20, RBM39, RBSN, RCSD1, REEP3, RGCC, RGL2, RHBDF1, RHOG, RMDN1, RNF123, ROCK2, RP1, RPS2, RPS20, RPS3A, RPS6KA2, RPTOR, RRAGC, RTN4, RXRG, SAAL1, SAP130, SCAF1, SCAF8, SCARF2, SCRIB, SDHA, SEC16A, SEC22B, SEC31A, SELENBP1, SENP7, SEPTIN9, SERBP1, SERPINB1, SF3B1, SFXN4, SGTA, SH3KBP1, SHANK3, SIK2, SIRT1, SLAIN2, SLC16A1, SLC1A3, SLC20A2, SLC25A11, SLC25A12, SLC25A20, SLC25A4, SLC25A46, SLC2A4, SLC30A9, SLC4A7, SLC9A1, SLC9A2, SLIRP, SLK, SMG1, SMPX, SMTN, SMTNL2, SNAP29, SNTA1, SNTB2, SNX16, SNX2, SON, SORBS1, SORBS3, SOS1, SOX6, SPAG9, SPATS2L, SPECC1, SPECC1L, SPTB, SPTBN1, SQSTM1, SRL, SRP14, SRPK1, SRRM1, SRRM2, SSH2, SSPN, STBD1, STIM1, STMN1, STON2, STRIP1, STT3B, STYXL2, SUCLA2, SUN2, SVIL, SYNE2, SYNPO, SYNPO2, SYNPO2L, TAB1, TAB2, TACC2, TAF12, TANC2, TAX1BP1, TBC1D17, TBC1D5, TCAP, TCEA1, TCF15, TCF4, TCOF1, TDRD3, TECR, TECRL, TESK2, TEX2, TGFB1I1, THRAP3, THUMPD1, TIMM13, TJP1, TLN1, TLN2, TMEM100, TMEM134, TMEM38A, TMEM94, TMX1, TNC, TNIK, TNNC1, TNNC2, TNNI1, TNNT1, TNNT3, TNS1, TNS2, TOLLIP, TOM1, TOMM20, TOP2B, TP53I11, TPD52, TPD52L2, TPK1, TPM1, TPM2, TPM3, TPMT, TPPP, TRA2B, TRAK1, TRAM1, TRIM28, TRIM3, TRIM47, TRIM54, TRIM55, TRIP12, TRRAP, TSC1, TSC2, TSC22D4, TTC28, TUBA1B, TUBA8, TXLNA, TXLNB, U2SURP, UBAP2, UBAP2L, UBE2O, UBR1, UBR3, UGGT1, UGP2, UQCRC1, UQCRC2, UQCRFS1, URI1, USP11, USP2, USP24, USP45, USP8, VCL, VCP, VCPIP1, VDAC1, VDAC2, VDAC3, VIM, VPS13C, VPS13D, VPS26B, VTN, WAPL, WASF2, WASHC1, WDR1, WDR77, WFS1, WRNIP1, XIRP2, XPC, YAP1, YBX1, YBX3, YJU2B, YWHAG, ZBTB20, ZC3H12A, ZC3H13, ZC3H18, ZC3HC1, ZDHHC5, ZMYND8, ZNF768, ZZEF1

Column: mmc3.xlsx-Table_S4_DAPPs_in_LT_vs_SMT-Gene
Genes (1413): AAK1, ABCA9, ABCB6, ABCC1, ABCC5, ABCE1, ABI1, ABL2, ABLIM1, ABLIM2, ABLIM3, ABRA, ACACA, ACACB, ACADL, ACE, ACIN1, ACO2, ACSL1, ACSS2, ACTA1, ACTN1, ACTN2, ACTN3, ACY1, ADCY2, ADD1, ADGRA2, ADGRE5, ADGRL2, ADPRHL1, ADRM1, ADSS1, AFAP1, AFDN, AFTPH, AGBL1, AGL, AGPAT5, AHCYL2, AHNAK, AHNAK2, AHSG, AIFM1, AK2, AK3, AK4, AKAP1, AKAP12, AKAP13, AKAP6, AKAP9, AKR1B1, AKR7A2, AKT1, AKT1S1, ALAD, ALDH3A2, ALDH9A1, ALDOA, ALDOC, ALKBH5, ALPK2, ALPK3, ALS2, AMIGO1, AMPD1, AMPD2, AMPD3, ANGEL1, ANK1, ANK2, ANK3, ANKHD1, ANKRD17, ANKRD2, ANKRD28, ANKRD39, ANXA11, ANXA5, AP1M1, AP3B1, AP3D1, APBB2, APEH, API5, APLF, APMAP, APOBEC2, APOO, APOOL, APPL1, AQP1, AQP4, ARFGEF2, ARHGAP1, ARHGAP10, ARHGAP12, ARHGAP17, ARHGAP21, ARHGAP24, ARHGAP25, ARHGAP31, ARHGAP35, ARHGAP45, ARHGDIA, ARHGEF10, ARHGEF2, ARHGEF6, ARHGEF7, ARID1A, ARID1B, ARID2, ARL6IP6, ARMC10, ARMCX3, ARPP19, ARPP21, ARRB1, ARVCF, ASAP1, ASAP2, ASB18, ASH2L, ATAD1, ATE1, ATF2, ATF7, ATG4A, ATG9A, ATP1A1, ATP1A2, ATP2A1, ATP2A2, ATP2A3, ATP2B1, ATP2B2, ATP5F1A, ATP5F1B, ATP5F1C, ATP5ME, ATP5MJ, ATP5PB, ATP5PF, ATP5PO, ATR, ATRX, ATXN1, ATXN2, AVEN, BAD, BAG3, BAG6, BASP1, BAZ1B, BCKDHA, BCL10, BCL2L13, BCL9L, BCLAF1, BICD2, BIN1, BIN2, BLVRA, BLVRB, BMP2K, BNIP2, BNIP3, BOD1L1, BOLA1, BORCS6, BPGM, BRD3, BRD4, BROX, BSDC1, BUD13, C10orf71, C2CD2L, C4A, C4orf54, CA2, CA3, CACNA1S, CACNB1, CAD, CALCOCO2, CALD1, CALM2, CAMK2A, CAMK2B, CAMK2D, CAMK2G, CAMSAP2, CAND2, CANX, CAP2, CAPRIN1, CAPZA2, CAPZB, CARHSP1, CARS1, CAST, CAV2, CAVIN1, CAVIN2, CAVIN3, CAVIN4, CC2D1B, CCAR2, CCDC43, CCDC6, CCDC85A, CCDC9, CCDC9B, CCNK, CCNL1, CCNY, CCNYL1, CCT2, CD163, CD248, CD2AP, CD2BP2, CD44, CD55, CDC37, CDC37L1, CDC42BPB, CDC42EP1, CDC42EP3, CDK14, CDK16, CDK17, CDKN2AIP, CENPA, CENPV, CEP170, CEP350, CEP43, CEP68, CERT1, CETN2, CFH, CFL1, CFL2, CGNL1, CHCHD3, CHCHD6, CHID1, CHMP1A, CHMP5, CHORDC1, CIC, CKMT2, CLASP1, CLASRP, CLCN1, CLDN5, CLDN6, CLEC14A, CLEC16A, CLIC2, CLINT1, CLIP1, CLIP4, CLNS1A, CLTC, CLUH, CMYA5, CNBP, CNOT4, CNP, COIL, COL18A1, COL1A1, COL6A1, COPA, COPB2, COPS4, COQ9, COX4I1, COX5B, CPOX, CPT1B, CREB1, CRELD1, CRKL, CRTC2, CRYAB, CRYBG3, CS, CSDE1, CSNK1E, CSPP1, CSRP1, CSRP3, CTDP1, CTIF, CTNNA1, CTNNA3, CTNNB1, CTNND1, CTTN, CWC22, CYB5R1, CYB5R3, CYBC1, CYBRD1, CYC1, CYCS, CYP20A1, DAAM2, DAB2IP, DACT3, DAG1, DAP, DBI, DBN1, DBNL, DCAF10, DCAF11, DCAF6, DCLK1, DDOST, DDX20, DDX28, DDX3X, DDX42, DDX54, DENND1A, DENND4C, DERL1, DES, DHDH, DLAT, DLC1, DLD, DLST, DMD, DMTN, DMWD, DMXL1, DNAJA4, DNAJB2, DNAJC25, DNM1, DNM1L, DNMBP, DNMT1, DNPEP, DNTTIP1, DNTTIP2, DOCK6, DOCK9, DOK5, DPYSL2, DPYSL3, DST, DTNA, DVL3, DYNC1H1, DYNC1LI1, DYRK1A, DYRK2, DYSF, EBAG9, EDC4, EDF1, EEF1AKMT4, EEF1B2, EEF1D, EEF2, EEF2K, EEPD1, EFHD2, EHBP1, EHBP1L1, EHD2, EI24, EIF1AD, EIF2S3, EIF3C, EIF3J, EIF4B, EIF4EBP1, EIF4ENIF1, EIF4G1, EIF4G3, EIF4H, EIF5B, ELF1, EMD, EML3, ENAH, ENO1, ENO3, EPB41, EPB41L1, EPB41L2, EPN1, EPN2, EPPK1, EPRS1, EPS15, EPS15L1, EPS8, ERBIN, ERC1, ERRFI1, ESAM, ESYT2, ETFA, EVI5L, EXOC1, EXOC7, EYA4, F11R, FABP3, FAM114A2, FAM135A, FAM13A, FAM162A, FAM184B, FAM53C, FARP1, FARSA, FBLN2, FBN1, FBXL4, FBXW5, FCER1G, FCHO2, FERMT2, FGA, FGD1, FH, FHL1, FHL3, FHOD1, FHOD3, FILIP1L, FKBP15, FKBP3, FKBP8, FLCN, FLNA, FLNB, FLNC, FN1, FNBP1L, FNDC1, FNIP1, FOXK1, FOXO3, FRMD3, FRMD8, FRYL, FSD1L, FUCA2, FXR1, FXR2, G3BP1, G3BP2, GAPDH, GAPVD1, GARRE1, GBE1, GBF1, GCLM, GEMIN5, GFPT1, GFPT2, GIT1, GIT2, GLCCI1, GLO1, GLRX, GNAS, GNPDA1, GOLGB1, GOLM1, GOLM2, GON7, GOPC, GORASP1, GORASP2, GOT1, GOT2, GPALPP1, GPAM, GPAT3, GPATCH8, GPBP1L1, GPD1, GPHN, GPI, GPR157, GPS1, GRIP2, GRK2, GSS, GTF2F1, GTF2I, GTPBP1, GULP1, GYG1, GYS1, H1-2, H1-3, HACD1, HADHA, HAGH, HBS1L, HCFC1, HDAC1, HDAC6, HDGF, HDLBP, HECTD1, HERC1, HIP1, HIPK3, HIVEP2, HMGA1, HMGN1, HMGN3, HNRNPA1, HNRNPAB, HNRNPC, HNRNPD, HNRNPH2, HNRNPK, HNRNPLL, HNRNPU, HNRNPUL2, HRC, HRH1, HSF1, HSF4, HSPA12B, HSPA1B, HSPA4, HSPA8, HSPA9, HSPB1, HSPB6, HSPB7, HSPBP1, HSPD1, HSPG2, HTATSF1, HTT, HUWE1, IDH1, IDH2, IFIT3, IFT43, IGFN1, IL16, ILF3, IMMT, IMPA1, INPP4B, INPP5F, INPPL1, INTS13, IPO5, IRAG1, IRAK3, IRF2BP2, IRF2BPL, IRS1, IRS2, ISOC1, IST1, ITGA5, ITGA6, ITGA7, ITIH4, ITPKB, ITPR3, ITPRID2, ITSN1, ITSN2, IVNS1ABP, IWS1, JAG1, JCAD, JPH1, JPH2, JPT1, JSRP1, JUN, KANK2, KANK3, KANSL3, KBTBD11, KCNB1, KCTD12, KGD4, KIAA1143, KIAA1217, KIF13A, KIF13B, KIF1B, KIF1C, KIF21A, KLF3, KLHL33, KLHL41, KPNA3, KTN1, KYAT3, LAD1, LAMC1, LAP3, LARP1, LARP4, LARP4B, LBR, LDAF1, LDB3, LDHA, LDHB, LEMD2, LGALSL, LIMA1, LIMCH1, LIMD1, LIPE, LMCD1, LMNA, LMNB2, LMO7, LMOD1, LMOD2, LMOD3, LNPEP, LNPK, LPP, LRRC47, LRRFIP1, LRRFIP2, LSM14A, LSM14B, LSP1, LTBP2, LUC7L3, MACF1, MAOB, MAP1A, MAP1B, MAP2, MAP2K4, MAP3K2, MAP3K20, MAP3K7, MAP4, MAP4K4, MAP7D1, MAPK1, MAPK3, MAPK8IP3, MAPKAPK2, MAPRE2, MAPT, MARCHF7, MARCKS, MAST2, MAST4, MATR3, MAVS, MB, MB21D2, MCC, MCL1, MCM3AP, MDC1, MDH1, MDH2, MECP2, MED1, MED24, MEF2A, MEF2D, MEPCE, MFAP1, MFF, MIA3, MICAL3, MICALL1, MICOS13, MIDEAS, MIEF2, MIGA2, MKNK1, MLF1, MLIP, MLXIP, MMGT1, MN1, MON1A, MPDZ, MPHOSPH8, MPI, MPP1, MPRIP, MRTFB, MSH4, MT-CO2, MTARC1, MTDH, MTFR1L, MTMR2, MTMR3, MTOR, MTRES1, MTSS2, MYADM, MYBBP1A, MYBPC1, MYBPC2, MYBPH, MYCBP2, MYCT1, MYH1, MYH11, MYH13, MYH14, MYH2, MYH3, MYH4, MYH6, MYH7, MYH7B, MYH8, MYH9, MYL11, MYL2, MYL3, MYL5, MYL6B, MYLK, MYLK3, MYO18A, MYO18B, MYO1C, MYO9B, MYOM1, MYOM2, MYOM3, MYOT, MYOZ1, MYOZ2, MYOZ3, MYPN, NAA10, NACA, NADK2, NAF1, NASP, NAV1, NBAS, NCBP1, NCK2, NCOA7, NCOR1, NCOR2, NDRG2, NDRG3, NDUFA13, NDUFA8, NDUFB10, NDUFB5, NDUFB7, NDUFS5, NDUFV3, NEB, NEDD4L, NEK9, NELFB, NELFE, NES, NEURL1, NEXN, NF1, NFATC1, NFATC2, NFIB, NFIC, NFIX, NFRKB, NHERF2, NHLRC2, NIBAN1, NIPSNAP2, NME2, NNT, NOLC1, NOS1, NOS3, NR3C1, NRAP, NRBP1, NSF, NSFL1C, NT5C1A, NUCKS1, NUP153, NUP98, OARD1, OBSCN, OCIAD1, OGA, OGFRL1, OGN, OGT, ORAI1, OSBPL11, OSBPL9, OTUD4, OXR1, OXSR1, P2RY8, PA2G4, PABIR1, PACSIN2, PACSIN3, PAGR1, PAK1, PAK2, PAK4, PALLD, PALM, PALM2AKAP2, PALMD, PANK2, PANK4, PARD3, PARG, PARN, PAXBP1, PBXIP1, PCBP2, PCDH1, PCIF1, PCM1, PCNP, PCYOX1, PCYT1A, PCYT2, PDAP1, PDCD4, PDCL3, PDE3A, PDE4A, PDE4B, PDE4C, PDE4D, PDE8A, PDHX, PDIA3, PDIA4, PDLIM1, PDLIM3, PDLIM4, PDLIM5, PDLIM7, PDXDC1, PDZD8, PDZRN3, PEA15, PEAK1, PEAR1, PECAM1, PELP1, PEX16, PFKFB1, PFKFB2, PFKFB3, PFKM, PGAM2, PGK1, PGM1, PGM5, PGRMC1, PGRMC2, PHACTR2, PHB1, PHB2, PHC3, PHF14, PHKA1, PHKA2, PHKB, PHKG1, PHLDB1, PHLDB2, PHRF1, PI4KA, PKM, PKN1, PLA2G4A, PLAA, PLCB3, PLCL1, PLEC, PLEKHA1, PLEKHA2, PLEKHA5, PLEKHG3, PLEKHO2, PLGRKT, PLIN4, PLIN5, PLN, PLPP1, PLS3, PLXDC2, PML, PNISR, PNN, PNPLA6, PNPLA7, POLR2A, POM121C, POU2F1, PPFIA1, PPFIBP1, PPFIBP2, PPHLN1, PPIP5K2, PPM1J, PPP1CB, PPP1R11, PPP1R12A, PPP1R12B, PPP1R12C, PPP1R14A, PPP1R1A, PPP1R3A, PPP1R3D, PPP1R3G, PPP1R7, PPP1R9A, PPP2R3A, PPP2R5A, PPP2R5C, PPP2R5D, PPP2R5E, PPP3CA, PPP3CB, PPP3CC, PPP6R1, PPP6R2, PPP6R3, PRCC, PRDX1, PRDX2, PREP, PRKAA1, PRKAA2, PRKAB1, PRKAB2, PRKACA, PRKAG2, PRKAR1A, PRKAR2A, PRKAR2B, PRKCA, PRKCB, PRKCD, PRKCH, PRKCQ, PRKCSH, PRKD1, PRKD2, PRKG1, PRKRA, PROB1, PRP4K, PRPF3, PRPF38B, PRR14, PRR33, PRRC2A, PRRC2B, PRRC2C, PSIP1, PSMA2, PSMA6, PSMD12, PSMD2, PSMD4, PTGES3, PTK2B, PTMA, PTPN12, PTPN14, PTPN23, PTS, PUM2, PUS7, PVALB, PWWP3A, PWWP3B, PXN, PYGM, R3HDM1, RAB11FIP5, RABGAP1, RABGAP1L, RABGEF1, RAI14, RALBP1, RALGAPA1, RALGAPB, RALY, RANBP1, RANBP2, RANBP3, RAPGEF1, RAPGEF2, RAPGEF3, RAPH1, RASAL2, RASIP1, RB1CC1, RBBP6, RBM10, RBM14, RBM15, RBM17, RBM20, RBM27, RBM39, RBM5, RBSN, RCSD1, REEP1, REEP4, RELCH, REM1, REPS1, RETREG1, RETREG3, RFX1, RGCC, RGL2, RHOG, RMC1, RNF113A, RNF123, ROCK2, RPAP3, RPL24, RPL34, RPLP0, RPLP2, RPRD1B, RPRD2, RPS2, RPS21, RPS27L, RPS6KA2, RPS6KA3, RPTOR, RRAD, RRAGC, RRBP1, RRP1, RSF1, RSL1D1, RSRC2, RTN2, RTN4, RUSC2, RXRG, RYR1, S100A13, SAFB, SAMM50, SAP130, SASH1, SBDS, SCAF11, SCAF8, SCN4A, SCNM1, SCRIB, SDHA, SEC16A, SEC31A, SELENBP1, SELENOK, SELENOT, SENP7, SEPTIN2, SEPTIN4, SEPTIN9, SERBP1, SERINC3, SERPINB1, SERPINH1, SET, SETD3, SETX, SF1, SF3A1, SGCA, SGCD, SGTA, SH3BGR, SH3KBP1, SHANK3, SIK2, SIK3, SIN3A, SIPA1L1, SIRT1, SIRT2, SLAIN2, SLC16A1, SLC1A3, SLC20A2, SLC25A11, SLC25A12, SLC25A20, SLC25A4, SLC25A46, SLC2A4, SLC4A7, SLC7A2, SLC9A1, SLIRP, SLK, SMARCC2, SMG1, SMG7, SMN1, SMPX, SMTN, SMTNL2, SNAP23, SNAP29, SNIP1, SNRNP70, SNTA1, SNTB1, SNW1, SNX1, SNX2, SNX27, SNX5, SOD1, SON, SORBS1, SORBS2, SORBS3, SOS1, SOX6, SPAG9, SPATS2L, SPCS1, SPECC1L, SPRY3, SPTB, SPTBN1, SQSTM1, SRL, SRP14, SRP72, SRPK1, SRPRA, SRRM1, SRRM2, SRSF1, SRSF10, SRSF2, SRSF6, SRSF9, SSH3, SSPN, STAMBPL1, STAU2, STBD1, STIM1, STK38L, STK4, STON2, STRADB, STRIP1, STRIP2, STT3B, STUB1, STX16, STX7, STYXL2, SUCLA2, SUDS3, SUGP2, SUN1, SUN2, SVIL, SYAP1, SYMPK, SYNC, SYNE2, SYNPO, SYNPO2, SYNPO2L, SYNRG, SYPL2, SZRD1, TAB2, TACC2, TAF12, TAF4, TAGLN, TAGLN2, TANC2, TANGO6, TAPT1, TARDBP, TAS1R1, TASOR, TAX1BP1, TBC1D1, TBC1D17, TBC1D4, TBC1D5, TBX1, TCAP, TCF15, TCF4, TCOF1, TECR, TECRL, TERF2, TEX2, TFEB, TFIP11, TFRC, TGFB1I1, THOC5, THRAP3, THUMPD1, TIMM13, TJAP1, TJP1, TJP2, TLK2, TLN1, TLN2, TMCC1, TMEM100, TMEM109, TMEM120B, TMEM134, TMEM201, TMEM245, TMEM38A, TMSB10, TMX1, TNC, TNIK, TNNC1, TNNC2, TNNI1, TNNI2, TNNT1, TNNT3, TNRC6B, TNS1, TNS2, TOB2, TOM1, TOMM20, TOMM70, TOP2B, TOR1AIP1, TP53BP2, TP53I11, TPD52, TPD52L2, TPI1, TPM1, TPM2, TPM3, TPPP, TPPP3, TPR, TRA2B, TRAF2, TRAFD1, TRAK1, TRAM1, TRAPPC12, TRDN, TRIM28, TRIM47, TRIM54, TRIM72, TRIO, TRIP10, TRIP12, TSC1, TSC2, TSC22D4, TSSC4, TTC28, TTC39C, TTC7B, TTC9, TUBA1B, TUBB4B, TXLNA, TXLNB, U2SURP, UBAC1, UBAC2, UBAP2L, UBE2O, UBE4B, UBR1, UBR5, UBXN2B, UBXN4, UCP3, UFD1, UGP2, ULK1, UQCRC1, UQCRC2, UQCRFS1, URI1, USE1, USP11, USP15, USP2, USP24, USP47, USP8, UTP18, UTRN, VAMP3, VAPA, VAPB, VASP, VCF1, VCL, VCP, VCPIP1, VDAC1, VDAC2, VDAC3, VIM, VPS13A, VPS13C, VPS13D, VPS26B, VPS4B, VSIR, VTN, WAPL, WASF2, WASHC1, WASL, WDR1, WDR33, WDR37, WDR44, WDR77, WFS1, WIPF1, WNK1, WRNIP1, XIRP2, XK, YAP1, YARS1, YBX1, YBX3, YIF1A, YJU2B, YRDC, YTHDC2, YWHAB, YWHAG, ZBTB20, ZBTB38, ZC3H11A, ZC3H12A, ZC3H13, ZC3H18, ZC3HAV1, ZC3HC1, ZDHHC5, ZEB1, ZFAND5, ZFP36, ZFR2, ZFYVE16, ZFYVE26, ZMYND8, ZNF106, ZNF638, ZRANB2, ZSWIM4, ZW10, ZYX, ZZEF1
